Paper: PMC8111724
Source: Rummagene, which extracts columns of genes from supplementary tables. Genes are given as human symbols even where the study used another organism, and not in the table's order.

Column: 12864_2021_7646_MOESM7_ESM.xlsx-ABCs-Gene_Name
Caption: 82 are differentially expressed in at least one timepoint post pyrethroid exposure (Additional file **7**)  Additional file 7. Changed in pyrethroid resistance-related gene families. Transcript ID, Gene Name and Log2 fold change across all time points for each transcript in the six resistance-related families that are significantly (adjusted p < = 0.05) differential in at least one time point. Black boxes represent non-significant time points. Transcript ID -RX accounts for different splice variants. Heatmap with colour key representing raw fold change for each transcript, in the case of multiple probes the average fold change across all probes. Tabs on the excel sheet represent different families
Genes (22): ABCA2, TAP1, ABCG1, ABCD1, ABCG5, ABCD2, ABCG4, CFTR, ABCF3, ABCC12, ABCB1, ABCG8, TAP2, ABCC2, ABCB4, ABCG2, ABCA1, ABCA5, ABCF1, ABCC9, ABCF2, ABCA4
